Paper: PMC5898914
Gene lists read by software from the paper's tables and supplementary files (Rummagene). Names were converted to human gene symbols, whatever the organism studied; row order is not kept.

Column: elife-32332.nxml--Gene_symbol; elife-32332-supp3.xlsx-Sheet1-Supplementary_Table_S3_Orthologous_loci_for_the_genes_in_Figure_2
Caption: ancestor and that 14 of these 25 genes encode zinc finger proteins (Figure 2A, **Table 1**)  Primate-specific genesANKRD20A2ANKRD20A4ARHGAP11BCBWD6DHRS4L2FAM182BFAM72BFAM72CFAM72DGTF2H2CNBPF10NBPF14NOTCH2NLSMN2ZNF492ALG1LCBWD2TMEM133HHLA3TMEM99ZNF90CCDC74BC9orf47GLUD2PTTG2APOL2APOL4BTN3A2BTN3A3MICAMT1MSLFN13ZNF100ZNF222ZNF43ZNF695ZNF724ZNF726ZNF730ZNF732ZNF816ZNF93HEPN1KIF4BZNF20ZNF680ZNF718ZNF788MT1ETNFRSF10D
Genes (42): APOL2, APOL4, ARHGAP11B, ARHGAP42, BTN3A2, BTN3A3, CCDC74B, DHRS4L2, GLUD2, GTF2H2C, HEPN1, KIF4B, MICA, MT1E, MT1M, NBPF10, NBPF14, PTTG2, RUMY2, RUMY3, RUMY4, S1PR3, SLFN13, SMN2, TNFRSF10D, ZNF100, ZNF20, ZNF222, ZNF43, ZNF492, ZNF680, ZNF695, ZNF718, ZNF724, ZNF726, ZNF730, ZNF732, ZNF816, ZNF90, ZNF93, ZNG1B, ZNG1F

Column: elife-32332-supp4.xls-PC_anc_hs-Unnamed_1
Caption: specific protein-coding splice variants of 14 of the 15 human-specific cNPC-enriched genes (Figure 8, **Supplementary file 4**)  mRNA expression data of splice variants.This file contains mRNA expression data for the human-specific genes and their corresponding ancestral paralog for each cell type and splice variant, including non-coding transcripts
Genes (20): ANKRD20A1, ARHGAP11A, ARHGAP11B, DHRS4, DHRS4L2, GTF2H2, GTF2H2C, NOTCH2, RUMY1, RUMY2, RUMY3, RUMY4, SMN1, SMN2, ZNF492, ZNF98, ZNG1A, ZNG1B, ZNG1E, ZNG1F

Column: elife-32332-supp4.xls-HS_splice_variants-ensembl_gene_id
Genes (11): DHRS4L2, GTF2H2C, NBPF10, NBPF14, NOTCH2NLA, RUMY2, RUMY3, RUMY4, SMN2, ZNF492, ZNG1F

Column: elife-32332-supp4.xls-HS_splice_variants-gene_name
Genes (11): ARHGAP11B, DHRS4L2, GTF2H2C, NBPF10, NBPF14, RUMY2, RUMY3, RUMY4, SMN2, ZNF492, ZNG1F

Column: elife-32332-supp5.xlsx-qPCR-Gene
Caption: described (Florio et al., 2015; Albert et al., 2017). Primer sequences are provided in **Supplementary file 5**  qPCR primer.This file contains the primer sequences of the qPCR for the validation of the paralog-specific gene expression analysis
Genes (8): ARHGAP11A, ARHGAP11B, ERCC3, GAPDH, GTF2H2C, NOTCH2, ZNF492, ZNF98

Column: elife-32332-supp1.xlsx-Florio_cRG_2030-Gene_name
Caption: capture, gestational ages (13–21 wpc), and sequencing technologies (i.e. RNA-Seq, microarray, single-cell RNA-seq) (see **Supplementary file 1**)  cNPC-enriched genes.This file summarizes information of the five datasets, occurrence of all cNPC-enriched genes in the five datasets and composition of the five gene sets including gene expression data
Genes (2014): AADAC, ABAT, ABCA6, ABCA9, ABCB4, ABCB5, ABCC4, ABCC9, ABCG5, ABHD15, ABHD3, ABTB2, ABTB3, ACAA2, ACAN, ACBD7, ACMSD, ACOT11, ACOX2, ACSF2, ACSL6, ACSM2A, ACSM2B, ACSS1, ACTBL2, ACTG2, ACTL6A, ACTN1, ACVR1, ACVR1C, ADAM12, ADAM9, ADAMTS12, ADAMTS18, ADAMTS20, ADAMTS4, ADAMTS6, ADAMTS9, ADGRA1, ADGRA3, ADGRF5, ADGRG1, ADGRL2, ADGRL4, ADH4, ADIPOQ, ADRA1A, ADSL, ADTRP, AEBP1, AEN, AFAP1L1, AFAP1L2, AGBL1, AGMO, AGTRAP, AHI1, AHSP, AICDA, AIF1L, AIPL1, AJAP1, AK4, AKR1D1, AKT2, ALDH1B1, ALDH6A1, ALDH7A1, ALG8, ALPK2, AMBN, AMMECR1, AMY1A, AMY1B, ANGPT1, ANGPT2, ANKFN1, ANKRD18A, ANKRD55, ANKUB1, ANLN, ANO3, ANO5, ANO6, ANP32D, ANP32E, ANTXR1, ANXA1, ANXA2, ANXA5, ANXA6, AP3B1, APBB2, APCDD1, APOBEC3A, APOD, APOH, APOL1, APOL2, APOL6, APOLD1, ARAF, ARAP2, ARHGAP11A, ARHGAP11B, ARHGAP18, ARHGAP19, ARHGAP24, ARHGAP28, ARHGEF26, ARHGEF28, ARHGEF35, ARHGEF38, ARHGEF39, ARID3C, ARID5B, ARL4A, ARL6IP1, ARMC3, ARSL, ARX, AS3MT, ASAP3, ASB15, ASCL1, ASF1B, ASPA, ASPM, ASXL2, ATAD2, ATAD5, ATF3, ATG10, ATL3, ATP10D, ATP13A4, ATP1A2, ATP1A4, ATP1B4, ATP6V0A2, ATP9B, AURKA, AURKB, AXDND1, AXL, AZIN2, B3GLCT, BAAT, BAG3, BAMBI, BARD1, BBX, BCAN, BCAS1, BCHE, BCL2L11, BCO1, BDH2, BEND4, BEND7, BEST3, BHLHE40, BHMT2, BICC1, BIRC5, BLM, BLOC1S6, BMP2, BMP7, BMPER, BMPR1B, BNC1, BNC2, BNIP5, BNIPL, BPIFC, BRCA1, BRCA2, BRIP1, BRS3, BTG3, BTG4, BTN1A1, BTN2A2, BUB1, BUB1B, BUB3, BUD13, C10orf67, C18orf54, C1QL3, C1QTNF7, C1QTNF9B, C1R, C1RL, C1orf87, C21orf58, C22orf31, C3orf52, C4BPB, C4orf36, C4orf46, C5, C5AR2, C5orf34, C7, C8A, C9orf153, CA12, CA13, CA14, CA2, CA3, CA8, CADPS2, CALCR, CALD1, CAMP, CAPG, CAPN2, CAPN8, CAPS2, CARD8, CASP10, CASP14, CASP6, CASP7, CAST, CAV2, CAVIN2, CBLL2, CCDC15, CCDC150, CCDC170, CCDC190, CCDC63, CCDC7, CCIN, CCN1, CCN2, CCNA1, CCNB1, CCNB1IP1, CCNB2, CCNE2, CCNF, CCR2, CCR4, CCR8, CD109, CD164, CD22, CD300LG, CD55, CD58, CD63, CD82, CD8B, CD9, CD93, CD96, CD99, CDC14A, CDC20, CDC25A, CDC25B, CDC25C, CDC42EP4, CDC45, CDC6, CDCA2, CDCA3, CDCA4, CDCA5, CDCA7, CDCA7L, CDCA8, CDCP1, CDH10, CDH11, CDH12, CDH17, CDH20, CDH23, CDH4, CDHR4, CDK1, CDK15, CDK2, CDK6, CDKL4, CDKN2C, CDKN3, CDO1, CEACAM1, CEACAM8, CELA3A, CELSR1, CENPA, CENPC, CENPE, CENPF, CENPI, CENPK, CENPL, CENPM, CENPN, CENPO, CENPQ, CENPU, CENPW, CEP112, CEP152, CEP192, CEP55, CEP70, CERKL, CETP, CFAP221, CFAP263, CFAP300, CFAP418, CFAP45, CFAP52, CFAP54, CFAP70, CFAP97D1, CFH, CGAS, CGNL1, CGRRF1, CHAF1B, CHD1L, CHD7, CHDH, CHEK1, CHEK2, CHRDL1, CHRNA1, CHRNA6, CHST3, CIB1, CIITA, CIMIP5, CIP2A, CITED1, CKAP2, CKAP2L, CKS1B, CKS2, CLDN11, CLDN16, CLDN18, CLEC12A, CLEC1B, CLIC1, CLMN, CLNK, CLRN1, CLSPN, CLU, CLXN, CMBL, CMKLR2, CMTM5, CMYA5, CNBD2, CNGA1, CNGA3, CNKSR3, CNMD, CNN3, CNPY1, CNR2, CNTLN, CNTN3, CNTN6, CNTRL, COBL, COL11A1, COL1A2, COL27A1, COL28A1, COL3A1, COL4A1, COL4A5, COL4A6, COL5A2, COL8A1, COL9A1, COMT, COX6B2, CPA4, CPA6, CPAP, CPNE2, CPNE8, CPS1, CPT1A, CPXM1, CR1, CRABP1, CRB1, CREB3L2, CREB5, CREG2, CRHR2, CRISPLD1, CRTAP, CRX, CRYAB, CRYGC, CRYL1, CRYZ, CSF1, CSGALNACT1, CSMD2, CSPG5, CSRP1, CSTA, CTBS, CTCFL, CTDSP2, CTNNA1, CTNNAL1, CTSE, CTSV, CUX2, CX3CL1, CXCL2, CXCL9, CXXC4, CYBRD1, CYP20A1, CYP24A1, CYP27C1, CYP39A1, CYP4F3, CYP4Z1, CYREN, CYSLTR2, DAND5, DAPK2, DARS1, DARS2, DBF4, DBF4B, DBI, DCBLD2, DCDC1, DCHS2, DCT, DDAH1, DDIAS, DDO, DDR1, DDX39A, DDX60, DEFB118, DENND1A, DENND1B, DENND2B, DEPDC1, DEPDC1B, DEPDC4, DERA, DGKB, DGKH, DHCR7, DHFR, DHRS7, DIAPH3, DIPK2A, DIPK2B, DLGAP5, DMBX1, DMC1, DMP1, DMRT2, DMRTA2, DNA2, DNAH5, DNAH8, DNAI1, DNAI4, DNAJB1, DNAJC1, DNAJC12, DNAJC22, DNAJC24, DNMBP, DOCK1, DOCK5, DOK5, DPAGT1, DPEP1, DPPA4, DRC8, DRD3, DSC3, DSG2, DSN1, DTL, DTNA, DTWD2, DTX3L, DTYMK, DUSP10, E2F1, E2F2, E2F3, E2F6, E2F7, E2F8, EAF2, EBF1, EBPL, ECI2, ECM1, ECRG4, ECT2, EDA2R, EDDM3A, EDNRB, EEF1D, EEF2K, EFCAB11, EFHC2, EFNB1, EGF, EGFLAM, EGR1, EHF, EIF2D, ELF5, ELK3, ELMO1, ELOVL1, ELOVL2, ELOVL5, ELP4, EMCN, EME1, EML6, EMP1, EMP2, EMP3, EMX2, ENAM, ENKUR, ENOSF1, ENPP1, EOGT, EOMES, EPB41L2, EPB41L4B, EPB42, EPCIP, EPHA10, EPHA2, EPHA3, EPHB4, EPPIN, ERAP2, ERCC6L, EREG, ERG, ERICH6, ERICH6B, ERP27, ERVMER34-1, ERVW-1, ESAM, ESCO2, ESPL1, ESRP1, ESYT1, ETS1, ETV1, ETV5, ETV6, EVA1A, EVA1C, EXD1, EXO1, EXPH5, EYA1, EYA4, EZR, F2RL1, F3, FABP5, FABP7, FAIM, FAM107A, FAM111A, FAM111B, FAM114A1, FAM124B, FAM177B, FAM241A, FAM89A, FAM9C, FANCB, FANCD2, FANCG, FANCI, FANCM, FANK1, FBLIM1, FBN1, FBN2, FBXL13, FBXL18, FBXL7, FBXO27, FBXO32, FBXO40, FBXO5, FCAMR, FCAR, FCRL4, FDPS, FEN1, FERMT2, FETUB, FGB, FGF2, FGF5, FGF9, FGFBP3, FGFR1, FGFR2, FGFR3, FGFRL1, FGL1, FIBIN, FIGN, FILIP1, FIRRM, FKBP14, FKBP5, FKBP9, FLI1, FLNA, FLOT2, FLRT3, FLT1, FLT3LG, FMO1, FMOD, FN1, FN3KRP, FNDC3B, FOLH1, FOLR1, FOLR3, FOS, FOSB, FOXM1, FOXN4, FOXP1, FOXP2, FRAS1, FRK, FRMD6, FRMPD1, FRZB, FSHR, FSTL1, FUT6, FUT8, FXN, FYB2, FYCO1, FZD2, FZD5, FZD6, FZD7, FZD8, G6PC3, GAB3, GABPB1, GABRP, GADL1, GALM, GALNT3, GALNT7, GALNTL5, GANAB, GAPDH, GAREM2, GAS1, GAS2L3, GATAD1, GATM, GBE1, GBP4, GBP6, GCLC, GCNT3, GDF5, GDPD2, GEM, GFAP, GFRA1, GFRAL, GIMAP1, GIMAP6, GIMAP7, GINS1, GINS2, GINS3, GINS4, GIPC2, GJA1, GJA10, GLDC, GLDN, GLI2, GLI3, GLIPR1L2, GLO1, GLYATL1, GMNN, GNG11, GNG12, GNG5, GOLIM4, GORAB, GPC3, GPC4, GPC5, GPC6, GPNMB, GPR143, GPR151, GPR156, GPR157, GPR158, GPR160, GPR3, GPR75-ASB3, GPR83, GPSM2, GPX3, GPX8, GRAMD1C, GRAMD2B, GRB10, GREB1, GREM1, GRIN2A, GRK7, GSTM5, GTSE1, GUCY2C, GULP1, GXYLT1, GYG1, GYG2, GYPA, H1-1, H1-2, H1-3, H1-4, H1-5, H2AC17, H2AX, H2AZ1, H2AZ2, H2BC11, H2BC15, H4C3, HADHA, HADHB, HAO1, HAPLN1, HAS2, HAT1, HAUS5, HAUS6, HAUS8, HBA1, HBA2, HBG1, HBG2, HDAC1, HDAC9, HDDC2, HEBP1, HEG1, HELLS, HEPH, HEPN1, HES1, HES2, HEY2, HFE, HGF, HHAT, HHIP, HIPK2, HJURP, HMGA2, HMGB2, HMGB3, HMGCS1, HMGN2, HMGN3, HMGN5, HMMR, HNRNPA2B1, HOPX, HRH1, HRH4, HRK, HROB, HS6ST2, HSD17B11, HSD17B13, HSD17B2, HSDL2, HSP90B1, HSPA1A, HSPA1B, HSPA2, HSPA4L, HSPA6, HSPB1, HSPG2, HTATIP2, HTN3, HTR2A, HTR2C, HTR3B, HTR4, HTRA4, HUNK, HYLS1, IAPP, ICAM2, ID4, IDI1, IDO1, IER2, IFI44, IFI44L, IFITM2, IFITM3, IFNA1, IFNA14, IFNA6, IFNG, IFNLR1, IGDCC4, IGFBP4, IGSF10, IGSF11, IHO1, IKBIP, IL12RB2, IL13RA2, IL17RB, IL1R1, IL32, IL33, IL33R, IL40, IL5RA, ILDR2, ILK, IMPA2, IMPG2, INPP4B, INSM1, INTS14, IPO11, IQGAP2, IQGAP3, IRAG1, IRAG2, IRAK3, IRF1, IRF2, IRF6, IRF9, ISG20, ITGA2, ITGA6, ITGA8, ITGB5, ITGB6, ITGB7, ITGB8, ITGBL1, ITIH5, ITM2A, ITPKB, IVD, IYD, JAG1, JAML, JDP2, JUN, KANK4, KAT2B, KATNA1, KBTBD12, KCNE4, KCNG3, KCNH5, KCNJ10, KCNJ15, KCNJ2, KCNMB1, KCNQ5, KCTD16, KCTD6, KCTD9, KDR, KHDC1, KIAA0040, KIAA1217, KIAA1328, KIAA1671, KIAA1958, KIF11, KIF13A, KIF14, KIF15, KIF18A, KIF18B, KIF20A, KIF20B, KIF22, KIF23, KIF2C, KIF4A, KIFC1, KITLG, KLF4, KLF6, KLHDC8A, KLHL27, KLHL4, KLRD1, KNG1, KNL1, KNSTRN, KNTC1, KPNA2, KREMEN1, KRTAP15-1, KRTAP24-1, L1TD1, L3MBTL4, LAIR1, LAMA1, LAMA4, LAMB2, LAMB4, LAMC1, LAMC2, LAMP5, LAX1, LBR, LDB3, LDLR, LDLRAD3, LEAP2, LEF1, LEUTX, LFNG, LGALS16, LGALS3BP, LGSN, LHFPL2, LHFPL3, LHX2, LIFR, LIMA1, LIN28A, LIN9, LIPG, LITAF, LIX1, LLGL1, LMCD1, LMNB1, LMNB2, LMNTD1, LMO1, LMO2, LMOD2, LNPEP, LOX, LPAR1, LRATD1, LRIG1, LRIG3, LRP10, LRP2, LRP4, LRR1, LRRC10B, LRRC17, LRRC36, LRRC38, LRRC4C, LRRC8B, LRRC8C, LRRK2, LRTM3, LSM5, LTBP1, LUM, LUZP2, LY9, LYPD1, LYZ, MAB21L3, MACC1, MAD2L1, MAGEB10, MAGEB2, MAGI1, MAGT1, MALL, MAMDC2, MAN1A1, MANEA, MAP1LC3C, MAP3K1, MAP3K20, MAP3K7CL, MAP7D3, MAPK4, MAPKAPK3, MARCHF11, MARVELD2, MAT2B, MBNL1, MCAM, MCC, MCHR2, MCM10, MCM2, MCM3, MCM4, MCM5, MCM6, MCM7, MCM8, MCOLN2, MCOLN3, MCTP2, MDFIC, MDK, MECOM, MEFV, MEGF10, MEIG1, MEIS1, MELK, METAP1D, METRN, MFAP2, MFAP4, MFAP5, MFGE8, MFNG, MFSD2B, MGME1, MICA, MIMS2, MINAR2, MINDY4, MIOX, MIS12, MIS18A, MIS18BP1, MKI67, MLC1, MLPH, MMAB, MME, MMP7, MMS22L, MND1, MNS1, MOB3B, MOBP, MOCOS, MORC4, MOSPD2, MOV10, MOXD1, MPDZ, MPIG6B, MPP7, MPPED2, MRAP2, MRO, MSH5, MSI2, MSN, MSRB3, MT1X, MT2A, MT3, MTA3, MTAP, MTBP, MTMR11, MUC22, MYADM, MYB, MYBL2, MYCT1, MYH15, MYL12A, MYO10, MYO3A, MYO3B, MYOCD, MYOZ3, MYPN, MYRIP, NAALADL1, NACC2, NAGA, NANOGNB, NAT1, NCAPD2, NCAPD3, NCAPG2, NCAPH, NCMAP, NDC80, NDE1, NEBL, NECAP2, NEDD1, NEDD4, NEIL3, NEK2, NEK7, NEMP1, NES, NETO1, NEUROD4, NFATC2, NFATC4, NFE2, NHERF1, NHS, NID1, NID2, NIPAL1, NIPAL2, NIPAL4, NKX3-1, NLGN4X, NLGN4Y, NLRP13, NLRP4, NLRP8, NLRX1, NMU, NNMT, NOD1, NOG, NOSTRIN, NOTCH1, NOTCH2, NOTCH3, NPAP1, NPAS3, NPFFR1, NPHP1, NPHS1, NPY, NPY2R, NQO1, NR2E1, NR5A2, NRG1, NRIP3, NRP1, NSUN7, NTMT2, NTRK2, NTRK3, NUAK2, NUF2, NUP210, NUP210L, NUP37, NUP62CL, NUSAP1, NWD1, NXN, NXT2, OAF, OAS2, OAS3, ODAD2, ODAPH, ODF2, ODF4, OIP5, OIT3, OLFML1, OLFML2A, ONECUT2, OOSP2, OPHN1, OPRK1, OPRM1, OR10K1, OR10K2, OR13C2, OR13C3, OR13D1, OR1G1, OR1I1, OR1N2, OR2G3, OR2K2, OR2Z1, OR3A1, OR4D11, OR4D5, OR4K2, OR51E2, OR52A5, OR52I1, OR5A1, OR5H6, OR6C75, OR6M1, OR7A5, OR7D2, OR8D4, OR8H2, OR8J1, OR8K1, ORAI3, ORC1, ORC4, ORC6, OSMR, OTX2, P3H4, P4HA1, PABPC5, PAFAH2, PAICS, PAK4, PALLD, PALM2AKAP2, PALS1, PAM, PAMR1, PANK2, PAPPA, PARD3, PARD3B, PARP14, PARP15, PARP4, PARP9, PARPBP, PARVA, PATE2, PAX3, PAX6, PAXIP1, PBK, PBX3, PCBD1, PCBD2, PCDH11X, PCDH11Y, PCDH15, PCDH18, PCDH20, PCGF5, PCLAF, PCNA, PCOLCE, PCTP, PDE3A, PDE4C, PDE6A, PDE7B, PDGFD, PDGFRA, PDGFRB, PDGFRL, PDIA6, PDLIM1, PDLIM3, PDLIM5, PDPN, PEA15, PEAK3, PENK, PEX2, PEX26, PGA3, PGAP3, PGM1, PGM2, PGM5, PHF11, PHF19, PHGDH, PHIP, PHLDA1, PHLDB2, PHLPP1, PI15, PI4K2B, PIAS3, PID1, PIF1, PIGR, PIMREG, PIPOX, PIWIL3, PKHD1, PKN2, PLA2G3, PLA2G4A, PLA2R1, PLAC1, PLAC8, PLAG1, PLAT, PLB1, PLCE1, PLCH1, PLD5, PLEKHB1, PLEKHG1, PLEKHS1, PLIN3, PLIN5, PLK1, PLK4, PLOD2, PLPP3, PLS3, PLXDC1, PLXNA4, PM20D2, PMAIP1, PMP2, PMP22, PNOC, POC1A, POC1B, POFUT3, POGLUT3, POLA1, POLA2, POLD3, POLE2, POLQ, PON2, POPDC1, POTEI, POU2AF1, POU3F2, POU3F3, POU5F1B, PP2D1, PPARA, PPARGC1A, PPEF2, PPIAL4D, PPIC, PPM1H, PPP1R14C, PPP1R17, PPP1R3B, PPWD1, PRC1, PRDM16, PRDX6, PRELID2, PRELP, PREX2, PRLR, PRMT2IP, PRND, PROM1, PROX1, PRPSAP1, PRR11, PRRG4, PRRX1, PRTG, PSAT1, PSG1, PSG2, PSG9, PSMB8, PSME2, PSRC1, PSTPIP2, PTGDR, PTGR3, PTHLH, PTN, PTPN14, PTPRG, PTPRJ, PTTG1, PYHIN1, QKI, QTRT2, RAB13, RAB31, RAB36, RAB3GAP2, RAB42, RACGAP1, RAD51, RAD51AP1, RAD51B, RAD54B, RAD54L, RAET1E, RANBP17, RANGAP1, RAPGEF4, RARB, RARRES2, RASEF, RASSF8, RASSF9, RBBP8, RBL1, RBM23, RBM43, RBM46, RBMS2, RCC1, RCN1, RDX, REEP3, REG4, REL, REST, RFC2, RFC3, RFC5, RFFL, RFTN2, RFWD3, RFX4, RGS16, RGS20, RGS3, RGS5, RHAG, RHEX, RHNO1, RHOBTB1, RHOC, RHOH, RHOJ, RHPN2, RIOX2, RNASE11, RNASEH2A, RNASEL, RNF125, RNF168, RNF222, RNF26, ROR1, RPA4, RPE65, RPS27L, RREB1, RRM1, RRM2, RSAD2, RTKN, RTKN2, RUMY1, RUMY2, RUMY3, RUMY4, S100A16, S100A2, S100A6, S100B, S100Z, S1PR1, S1PR3, SAA2, SACK1B, SACK1D, SACM1L, SALL1, SALL3, SAMD4A, SAMD5, SAMD7, SAPCD2, SASH1, SAT1, SAXO6, SCAF11, SCARA3, SCARA5, SCD, SCG2, SCGB2A2, SCIMP, SCN11A, SCRG1, SCUBE2, SDC2, SDC4, SDK2, SDR16C5, SEC14L3, SEC14L4, SELE, SELENBP1, SELENOP, SELL, SELP, SEMA3D, SEMA5A, SEPTIN10, SEPTIN4, SEPTIN9, SERPINA5, SERPINB10, SERPINB5, SERPINB6, SERPINB8, SERPINE1, SERPING1, SERPINH1, SERTAD1, SERTAD4, SERTM1, SFMBT2, SFR1, SFRP1, SFRP2, SFXN5, SGCD, SGO1, SGO2, SH3RF1, SH3RF2, SHCBP1, SHE, SHISA9, SHMT2, SHROOM3, SHROOM4, SIDT1, SINHCAF, SIX4, SKA1, SKA3, SKP2, SLAMF6, SLC10A1, SLC12A2, SLC12A8, SLC13A5, SLC14A1, SLC14A2, SLC15A2, SLC16A1, SLC16A12, SLC16A9, SLC17A4, SLC17A6, SLC18B1, SLC1A3, SLC22A16, SLC22A24, SLC25A18, SLC25A31, SLC25A37, SLC26A9, SLC28A2, SLC28A3, SLC2A5, SLC30A1, SLC31A1, SLC35D2, SLC35F1, SLC35G2, SLC36A2, SLC38A11, SLC38A3, SLC38A4, SLC38A5, SLC39A12, SLC44A3, SLC46A3, SLC4A4, SLC4A8, SLC52A1, SLC5A8, SLC60A1, SLC60A2, SLC6A4, SLC6A5, SLC7A11, SLC7A3, SLC9A4, SLC9C1, SLCO1C1, SLFN12, SLFN12L, SLFN13, SLITRK2, SMAD3, SMC2, SMC4, SMIM3, SMO, SNCAIP, SNRPB, SNTG1, SNX17, SNX24, SNX5, SNX7, SOAT1, SORD, SOX1, SOX2, SOX21, SOX3, SOX6, SOX8, SOX9, SP1, SP140L, SPAG1, SPAG5, SPAG6, SPANXN1, SPANXN4, SPARC, SPARCL1, SPART, SPATA17, SPATA6, SPC24, SPC25, SPDL1, SPECC1, SPIN4, SPINK1, SPINK9, SPN, SPRY1, SPRY2, SPRY4, SPTA1, SPTSSA, SPZ1, SRBD1, SRD5A3, SRI, SSX2IP, ST8SIA4, STAC2, STARD3NL, STAT4, STC1, STEAP1, STEAP2, STEAP4, STIL, STING1, STK26, STK3, STK33, STK39, STMND1, STN1, STOM, STON1, STON2, STOX1, STRA6, STS, STX16, STXBP3, STXBP6, SUCLG2, SUGCT, SULF2, SULT1B1, SULT1C2, SULT1C4, SULT1E1, SULT2A1, SULT2B1, SUMF1, SUOX, SUV39H1, SV2C, SVEP1, SVIP, SWAP70, SYNPO2, SYPL1, SYT17, SYT9, SYTL4, TAAR5, TACC3, TADA2B, TAF4B, TAF7L, TAF8, TAGLN2, TANC1, TAPBP, TASL, TBC1D1, TBC1D5, TBC1D8B, TBL1X, TBX15, TBXA2R, TCAF2, TCF19, TCF7L1, TCF7L2, TCIM, TCTN3, TDP1, TDRD1, TEAD1, TEAD2, TEAD3, TECRL, TEDDM1, TEK, TENM4, TENT5A, TENT5C, TEP1, TERB1, TES, TESPA1, TEX101, TEX14, TEX26, TEX38, TEX9, TFAP2A, TFAP2C, TFAP2D, TFEB, TFPI, TGDS, TGFB2, TGFB3, TGFBR2, TGFBR3, TGIF1, TGIF2, THBS1, THEM4, THEMIS, THSD1, THSD4, TIGD4, TIMD4, TIMELESS, TIMP1, TIMP3, TJP1, TK1, TKTL1, TLL1, TLR3, TM4SF1, TM4SF18, TM4SF19, TMC1, TMC5, TMC7, TMCC3, TMEM116, TMEM123, TMEM132B, TMEM132D, TMEM154, TMEM156, TMEM17, TMEM170A, TMEM212, TMEM216, TMEM217, TMEM231, TMEM236, TMEM237, TMEM255A, TMEM267, TMEM40, TMEM45A, TMEM47, TMEM51, TMEM65, TMEM97, TMEM98, TMIGD1, TMPO, TMPRSS12, TMPRSS3, TMPRSS4, TMPRSS5, TMPRSS7, TMTC1, TMTC2, TMX1, TNC, TNFAIP6, TNFRSF10B, TNFRSF10D, TNFRSF11B, TNFRSF19, TNFRSF1A, TNFSF10, TNFSF11, TNFSF14, TNFSF15, TNNI1, TNPO1, TNS3, TOB1, TOE1, TOGARAM2, TOM1L1, TOP2A, TOPBP1, TOX3, TP53, TP53I3, TPD52L1, TPM2, TPRG1, TPX2, TRAF3IP2, TRAF5, TRAIP, TRAM1, TRAM2, TRANK1, TRAPPC3L, TRHDE, TRIB2, TRIM22, TRIM38, TRIM49D1, TRIM58, TRIM59, TRIM66, TRIM9, TRIML2, TROAP, TRPC4, TRPC6, TRPM6, TRPS1, TSBP1, TSHZ1, TSHZ2, TSPAN11, TSPAN12, TSPAN6, TTC23, TTC38, TTC39B, TTC6, TTC8, TTK, TTN, TTYH1, TUBB4B, TUBB6, TULP3, TWSG1, TXK, TYMS, UACA, UBE2C, UBE2T, UCP1, UCP2, UGDH, UGGT2, UGT2B15, UGT2B4, UGT2B7, UGT8, UPK1B, USH1C, USH2A, USP18, USP44, USP53, VANGL1, VAT1L, VAV3, VCAM1, VCAN, VCL, VEGFA, VEPH1, VEZF1, VIM, VIPR2, VIT, VNN1, VPS37B, VSIG1, VSIG10, VSTM4, VTCN1, VWA5A, VWF, WDHD1, WDPCP, WDR1, WDR31, WDR64, WDR76, WDR93, WEE1, WFDC3, WFDC8, WHRN, WIPF1, WNT5A, WNT9B, WSCD1, WWTR1, XAF1, XIRP2, XKR9, XPNPEP3, XRCC2, XRCC4, XYLB, XYLT1, YAP1, YES1, YIPF6, ZBTB20, ZBTB7C, ZBTB8B, ZC3H12C, ZC3HAV1, ZCCHC24, ZCCHC4, ZEB1, ZFHX4, ZFP36L1, ZFP36L2, ZFP42, ZFP57, ZG16, ZIC2, ZIC5, ZIK1, ZIM3, ZMYM1, ZNF215, ZNF221, ZNF367, ZNF385D, ZNF395, ZNF423, ZNF474, ZNF492, ZNF516, ZNF521, ZNF608, ZNF619, ZNF676, ZNF680, ZNF695, ZNF705G, ZNF716, ZNF724, ZNF726, ZNF732, ZNF816, ZNF843, ZNF850, ZNF90, ZWINT

Column: elife-32332-supp1.xlsx-Johnson_cNP_1617-Gene_name
Genes (1606): AASS, ABAT, ABCB4, ABHD15, ABHD3, ABHD4, ACADL, ACBD5, ACBD7, ACSBG1, ACSF2, ACSS1, ACTC1, ACTN1, ADAM33, ADAM9, ADAMTS1, ADAMTS15, ADAMTS6, ADAMTSL2, ADCY7, ADGRA1, ADGRE5, ADGRG6, ADGRV1, ADHFE1, ADM, ADRB2, AEBP1, AFF1, AGA, AGT, AGTRAP, AHI1, AHNAK, AIF1L, AJUBA, AK4, AK5, AKAP12, ALCAM, ALDH6A1, ALDOA, ALDOC, ALPK3, ANGPTL1, ANGPTL2, ANGPTL4, ANKRD29, ANKRD35, ANKRD9, ANLN, ANO6, ANOS1, ANP32E, ANXA1, ANXA11, ANXA2, ANXA5, ANXA6, AP3B1, APBB2, APCDD1, APLN, APOBEC3C, APOD, APOL2, APOLD1, AQP4, AQP5, AQP6, ARAP2, ARHGAP11A, ARHGAP11B, ARHGAP19, ARHGAP31, ARHGAP42, ARHGAP5, ARHGEF26, ARHGEF40, ARHGEF5, ARHGEF6, ARID5A, ARID5B, ARMC3, ARSL, ASF1B, ASL, ASPH, ASPM, ASS1, ATAD2, ATF3, ATG16L2, ATG4C, ATOH8, ATP10D, ATP13A4, ATP1A2, ATP1B2, ATP23, ATP2B4, ATP6V1E2, ATRAID, AUNIP, AURKA, AURKB, AXL, AZIN2, B2M, B3GALNT2, B3GAT2, B3GLCT, B3GNT7, B9D1, BAG3, BAIAP3, BAMBI, BARD1, BBX, BCAN, BCAS1, BCHE, BCKDHB, BCL2L12, BDH2, BEND7, BGN, BHLHE40, BICC1, BIRC5, BLM, BMP7, BOC, BRCA1, BRCA2, BRIP1, BST2, BTBD17, BTBD19, BTG2, BTG3, BTN2A2, BTN3A2, BTN3A3, BUB1, BUB1B, C1QL1, C1QL2, C1QTNF1, C1R, C21orf58, C2orf72, C5, C5orf34, C6orf118, C7orf33, C7orf57, C8orf88, CA12, CA13, CA2, CA3, CALD1, CALHM2, CALU, CAPG, CARMIL1, CASP1, CASP7, CASQ1, CAST, CAV1, CAVIN1, CCDC102A, CCDC150, CCDC175, CCDC181, CCDC191, CCDC34, CCDC40, CCDC74A, CCDC74B, CCDC8, CCDC80, CCDC9B, CCL2, CCL8, CCN1, CCN2, CCNA1, CCNA2, CCNB1, CCNB2, CCND1, CCNE1, CCNE2, CCNJL, CCNL1, CCNO, CD274, CD37, CD38, CD44, CD58, CD63, CD82, CD9, CD99, CDC14A, CDC20, CDC25A, CDC25B, CDC25C, CDC42EP1, CDC45, CDC6, CDCA2, CDCA3, CDCA5, CDCA7, CDCA7L, CDCA8, CDH20, CDH23, CDK1, CDK2, CDK2AP1, CDK6, CDKN2C, CDKN3, CDO1, CDON, CDT1, CDYL, CEBPD, CELSR1, CENPA, CENPE, CENPF, CENPH, CENPI, CENPK, CENPM, CENPN, CENPQ, CENPU, CENPVL3, CEP135, CEP152, CEP55, CEP83, CFAP119, CFAP144, CFAP184, CFAP300, CFAP418, CFAP43, CFAP44, CFAP45, CFAP46, CFAP52, CFAP69, CFAP73, CFAP90, CFAP91, CFI, CGAS, CHAC2, CHAD, CHAF1A, CHAF1B, CHDH, CHEK1, CHEK2, CHRDL2, CHST14, CHST3, CHST6, CHST9, CIB1, CIMAP3, CIMIP2C, CIMIP5, CIT, CITED1, CITED4, CKAP2, CKAP2L, CKS1B, CKS2, CLCN5, CLIC1, CLSPN, CLU, CLXN, CMBL, CMKLR2, CMTM3, CMTM5, CMTM6, CNGA3, CNMD, CNN3, CNTLN, COL11A1, COL1A1, COL1A2, COL20A1, COL22A1, COL27A1, COL2A1, COL4A5, COL4A6, COL5A1, COL5A2, COL5A3, COL9A1, COPZ2, CPEB2, CPNE2, CPT1A, CRB1, CRB2, CREB3L1, CREB3L2, CREB5, CRH, CRHR2, CRISPLD1, CRTAP, CRYAB, CRYBG3, CRYL1, CRYZ, CSF1, CSPG4, CSPG5, CSRNP1, CSRP1, CST3, CTDSP1, CTNNAL1, CTSC, CTSH, CTSO, CUTC, CX3CL1, CXCL12, CXCL14, CXCL2, CXXC5, CYBRD1, CYP27C1, CYYR1, DAAM2, DAB2, DACH1, DAG1, DAPK2, DARS1, DBI, DCT, DDAH1, DDIAS, DDIT3, DDIT4L, DDR2, DDX60, DDX60L, DECR1, DENND11, DENND2B, DEPDC1, DERA, DGKK, DHFR, DHRS3, DHTKD1, DIO2, DIPK1C, DIPK2A, DKK1, DKK3, DLGAP5, DLL1, DMRT2, DMRT3, DMRTA1, DMRTA2, DNAAF11, DNAAF3, DNAI1, DNAJC1, DNAJC24, DNALI1, DNASE2, DNHD1, DNMBP, DNPH1, DOCK1, DOCK6, DPCD, DPPA4, DPY19L4, DRC1, DRC12, DSC2, DSC3, DSG2, DSN1, DTL, DTX3L, DUSP10, DUT, DYNC2I2, DYNLRB2, DYNLT5, DYRK4, DZIP1L, E2F1, E2F2, E2F3, E2F5, E2F7, E2F8, ECE1, ECHDC2, ECM2, ECRG4, ECT2, EDNRB, EEPD1, EFCAB12, EFHD1, EFHD2, EFNA4, EGFR, EHD2, EID3, EIF5A2, ELF1, ELK3, ELOVL2, ELP4, EME1, EMILIN2, EMILIN3, EMP1, EMP2, EMP3, ENKUR, ENO1, ENO3, ENOSF1, ENPP2, ENTREP1, EOMES, EPCIP, EPHA2, EPHB3, EPHB4, EPHX2, ERAP1, ERAP2, ERBB2, ERBB3, ERCC6L, ERF, ERFE, ERI2, ERICH3, ESCO2, ESPL1, ESYT1, ETV1, EVA1C, EVC, EVC2, EXO1, F2RL1, F3, FABP5, FABP7, FAM107A, FAM110C, FAM111A, FAM111B, FAM114A1, FAM117A, FAM120C, FAM167A, FAM181A, FAM181B, FANCA, FANCB, FANCD2, FANCI, FAS, FAT1, FAXDC2, FBLN2, FBLN7, FBN1, FBN2, FBXL7, FBXO17, FBXO32, FBXO43, FBXO5, FCGRT, FCN2, FEN1, FERMT1, FES, FEZF2, FGF2, FGFBP3, FGFRL1, FIBCD1, FIBIN, FIGN, FILIP1, FKBP10, FKBP14, FKBP9, FLRT3, FMO1, FN1, FNDC1, FNDC3B, FOLH1, FOSL1, FOSL2, FOXC1, FOXJ1, FOXM1, FOXN4, FREM2, FST, FSTL1, FUCA2, FUZ, FXN, FYCO1, FZD2, FZD6, FZD8, GAB1, GABRE, GABRQ, GADD45A, GADD45B, GALK1, GALM, GALNT16, GALNT7, GAREM2, GAS1, GASK1B, GATM, GCA, GCAT, GCNT4, GDF6, GDPD2, GEM, GFAP, GGCT, GINS1, GINS2, GINS3, GINS4, GJA1, GJB6, GLB1L, GLDC, GLI1, GLI2, GLI3, GLIPR2, GLO1, GLT8D2, GLTP, GLUD1, GLUD2, GM2A, GMNN, GNG11, GNG12, GNG5, GPC4, GPR156, GPR17, GPR180, GPR37L1, GPR88, GPSM2, GPX3, GPX8, GRAMD1C, GRB14, GRIN2A, GRIN2C, GSDMD, GSN, GSTM4, GSTM5, GSX1, GTSE1, GULP1, GXYLT1, GYG1, GYG2, GYPC, H1-0, H1-2, H2AC11, H2AC13, H2AC6, H2AX, H2BC11, H2BC12, H2BC9, H3C10, H3C6, H3C8, H4C8, H4C9, HAAO, HADHB, HAP1, HAPLN1, HAPLN3, HASPIN, HAT1, HAUS4, HEATR5A, HEG1, HELLS, HEPACAM, HEPH, HERC5, HERC6, HES1, HES5, HEY1, HEY2, HFE, HGF, HHIPL1, HIBCH, HJURP, HKDC1, HLA-A, HLA-B, HLA-C, HLA-E, HMG20B, HMGA2, HMGB2, HMGN2, HMGN5, HMMR, HNMT, HOPX, HS6ST2, HSD17B12, HSD17B14, HSDL2, HSPA2, HSPA4L, HSPB1, HSPB6, HSPB8, HSPG2, HTR2A, HTRA1, ID1, ID4, IFI35, IFI44L, IFI6, IFIH1, IFIT1, IFIT2, IFIT3, IFITM2, IFITM3, IFT57, IFT74, IGF2, IGFBP4, IGFBP5, IGSF11, IL12A, IL13RA1, IL33, IL6ST, ILDR2, IMPA2, INAVA, INHBB, INPP1, INPPL1, INTU, IQANK1, IQGAP2, IQGAP3, IRAK4, IRF1, IRF2, IRF3, IRF9, IRX1, IRX2, ISLR, ISOC1, ITGA11, ITGA2, ITGA5, ITGA6, ITGA7, ITGB1, ITGB3BP, ITGB4, ITGB5, ITGB8, ITM2A, ITM2C, ITPKB, ITPRIP, ITPRIPL2, JAG1, JAM2, JAM3, JDP2, JUNB, KANK1, KANK2, KAT2A, KAT2B, KBTBD12, KCNA2, KCNE5, KCNG1, KCNJ10, KCNJ13, KCNJ8, KCNK10, KIAA1671, KIF11, KIF14, KIF15, KIF18A, KIF18B, KIF19, KIF20A, KIF23, KIF24, KIF2C, KIF4A, KIFC1, KLF15, KLF5, KLHDC9, KLHL14, KLHL21, KNL1, KNTC1, KREMEN2, KRT17, KRT5, L3HYPDH, LAMA1, LAMA3, LAMA4, LAMB2, LAMP5, LAPTM4B, LCAT, LDHA, LDLRAD3, LDLRAP1, LFNG, LGALS1, LGALS3, LGALS3BP, LIFR, LIMA1, LIMD1, LIMS2, LIPG, LITAF, LIX1, LMNA, LMO2, LOX, LOXL1, LPAR1, LPAR4, LPCAT1, LPIN3, LRATD1, LRATD2, LRIG1, LRIG3, LRP10, LRP4, LRR1, LRRC10B, LRRC17, LRRC34, LRRC3B, LRRC43, LRRTM3, LSAMP, LTBP1, LUM, LXN, LYN, LYPD1, MAD2L1, MAFF, MAGI1, MAGT1, MAMDC2, MAML2, MAMSTR, MANEA, MAOA, MAOB, MAP3K1, MAP3K20, MAP3K5, MAP3K8, MAP7, MAP7D3, MAPK15, MAPKAPK3, MARVELD1, MAST4, MASTL, MAT2B, MBNL3, MCAM, MCCC2, MCM10, MCM2, MCM3, MCM4, MCM5, MCM6, MCM8, MDFI, MDFIC, MDH1B, MED12L, MEGF10, MELK, MEST, METRN, METRNL, MFAP2, MFAP3L, MFAP4, MFGE8, MFNG, MGLL, MGME1, MICA, MID1, MID1IP1, MIS18BP1, MKI67, MLC1, MMD2, MMP14, MMP28, MMS22L, MND1, MNS1, MORC4, MOV10, MOXD1, MRC2, MSH5, MSN, MSTN, MT1M, MT2A, MT3, MTAP, MTFR2, MTHFD1L, MTMR10, MTMR11, MTTP, MUC1, MX1, MXD3, MYBL1, MYBL2, MYH7, MYL12A, MYL9, MYO10, MYO1E, MYO5C, MYORG, MYRF, N4BP2L1, NABP1, NACC2, NADK2, NAGA, NAPEPLD, NBPF19, NBPF26, NCAM2, NCAPD2, NCAPG, NCAPG2, NCAPH, NDC80, NDE1, NEBL, NECTIN3, NEDD1, NEDD4, NEIL3, NEK2, NEK5, NEK6, NEK7, NEMP1, NEUROD4, NEUROG1, NFATC4, NFE2L2, NFIA, NFKB2, NFKBIB, NFKBIZ, NHERF1, NID1, NIM1K, NKD1, NKX2-2, NKX3-2, NLRC5, NLRX1, NME5, NMI, NOD1, NOG, NOTCH1, NOTCH2, NOTCH3, NPAS3, NPHP1, NPL, NR0B1, NR2E1, NR4A1, NR4A3, NRARP, NRG1, NSUN7, NT5E, NTN1, NTNG2, NTRK2, NUAK2, NUDT7, NUF2, NUP210, NUP37, NUSAP1, NXPH3, NXT2, OAF, OAS3, OAT, ODAD3, OIP5, OLFML2A, OLIG1, OLIG2, ORAI1, ORC1, ORC6, OSBPL1A, OSMR, OTOF, OTX1, OTX2, OXER1, OXR1, OXTR, P2RX7, P2RY1, P3H2, P4HA1, PABPC1L, PABPC4L, PACRGL, PACSIN3, PAFAH2, PAICS, PALD1, PALLD, PALS1, PAQR6, PAQR8, PARP12, PARP14, PARP4, PARP9, PARPBP, PARVA, PAWR, PAX4, PAX6, PAXIP1, PBK, PBXIP1, PCBD1, PCBD2, PCDH17, PCGF5, PCK1, PCLAF, PCNA, PCSK6, PDE8A, PDE8B, PDGFD, PDGFRA, PDGFRB, PDLIM1, PDLIM3, PDLIM5, PDPN, PEA15, PER1, PER3, PERP, PEX10, PEX2, PGGHG, PGM1, PGM2, PHACTR2, PHF11, PHF13, PHF19, PHGDH, PHKA1, PHLDA1, PHLPP1, PHYHD1, PHYHIPL, PI4K2B, PIERCE1, PIEZO1, PIF1, PIGA, PIH1D2, PIM1, PIMREG, PIPOX, PIRT, PKM, PKMYT1, PKN3, PKP4, PLA2G3, PLAAT4, PLAC9, PLAG1, PLAT, PLAU, PLAUR, PLCD3, PLCE1, PLCH1, PLEKHA4, PLEKHA7, PLEKHB1, PLEKHF1, PLEKHG1, PLIN2, PLIN3, PLIN5, PLK1, PLK4, PLOD2, PLP2, PLPP3, PLSCR1, PLSCR4, PLTP, PLXNC1, PM20D2, PMAIP1, PMP2, PMP22, PNP, POC1A, PODN, POFUT3, POGLUT3, POLA2, POLD3, POLE2, POLQ, POLR2L, PON2, POPDC1, PPARGC1A, PPIC, PPP1R13L, PPP1R17, PPP1R3B, PPP1R3D, PPP1R3G, PPP2R5A, PPT1, PRC1, PRCP, PRDM16, PREX2, PRICKLE3, PRKD1, PRMT2IP, PROB1, PROM1, PROSER2, PROSER3, PRPS2, PRR11, PRR18, PRR29, PRRX1, PRSS35, PRXL2C, PSAT1, PSMB8, PSMB9, PSMG1, PSRC1, PTGFRN, PTGR1, PTK7, PTN, PTPN13, PTPN14, PTPRG, PTPRM, PTPRZ1, PTTG1, PYGL, QKI, QPRT, RAB13, RAB31, RAB32, RAB36, RACGAP1, RAD51, RAD51AP1, RAD54L, RADX, RANBP3L, RARG, RARRES2, RASGRP1, RASSF10, RASSF8, RBBP8, RBM20, RBM43, RBMS2, RBPMS2, RCN1, RDH10, RDM1, REST, REXO2, RFC3, RFTN1, RFTN2, RFX2, RFX4, RFXANK, RGCC, RGMA, RGR, RGS16, RGS20, RGS3, RHBDF1, RHBDL3, RHOC, RHOG, RHOJ, RHOQ, RHPN1, RHPN2, RIBC1, RIBC2, RIDA, RILPL2, RIOX2, RIPK2, RIPOR3, RLBP1, RMI2, RNASEH2A, RND2, RNF13, RNF135, RNF213, RPA1, RPA3, RPGR, RPL22L1, RPS27L, RRBP1, RRM1, RRM2, RSPH1, RTKN, RTKN2, RUMY2, S100A1, S100A10, S100A13, S100A6, S100B, S1PR1, S1PR3, SACK1D, SALL1, SALL3, SAMD15, SAMD4A, SAMD9, SAMD9L, SAPCD1, SASH1, SAXO2, SAXO6, SCARA3, SCARF2, SCN1A, SCN4B, SCN5A, SCP2, SCPEP1, SCRG1, SCRN1, SDC2, SDC4, SDCBP2, SDR16C5, SDSL, SEL1L3, SELENBP1, SELENOP, SEMA5A, SERPINA3, SERPINB1, SERPINB6, SERPINH1, SERPINI2, SERTAD1, SERTM1, SESN3, SFRP1, SFRP2, SFXN5, SGO1, SGO2, SH2D3A, SH3BGRL, SH3BP1, SH3D19, SHCBP1, SHFL, SHMT1, SHMT2, SHROOM1, SHROOM3, SIAE, SIPA1L1, SIPA1L2, SIRPA, SIX5, SKA1, SKA3, SKP2, SLC12A4, SLC13A5, SLC15A2, SLC16A1, SLC16A12, SLC16A6, SLC17A9, SLC18B1, SLC1A3, SLC1A5, SLC22A15, SLC25A18, SLC25A37, SLC25A43, SLC2A10, SLC2A12, SLC2A3, SLC2A4, SLC2A4RG, SLC2A8, SLC35D2, SLC35F1, SLC38A3, SLC4A2, SLC6A16, SLC7A10, SLC7A11, SLC7A2, SLCO1C1, SLCO4C1, SLFN11, SLFN12, SLFN13, SLITRK2, SMAD3, SMAD5, SMC2, SMC4, SMIM10, SMIM3, SMIM30, SMOC1, SNX33, SOAT1, SOCS2, SOCS3, SOX2, SOX21, SOX3, SOX6, SOX8, SOX9, SP1, SP110, SP5, SPA17, SPAG5, SPARC, SPARCL1, SPATA13, SPATA24, SPATA6, SPC24, SPC25, SPECC1, SPEF1, SPHK1, SPICE1, SPMIP6, SPR, SPRY2, SPSB1, SPTSSA, SRI, ST6GALNAC5, STAG2, STAT6, STBD1, STIL, STK17A, STK17B, STK26, STK33, STK39, STOM, STON1, STON2, STOX1, STRIP2, STXBP3, STXBP6, SUCLG2, SULT1C4, SWAP70, SYDE1, SYT17, SYT2, SYTL4, TACC3, TAF8, TAGLN2, TANC1, TAP1, TAPBP, TBC1D1, TBC1D2B, TBL1X, TBX21, TCF19, TCF7L1, TCF7L2, TCIM, TCIRG1, TCTN1, TCTN2, TCTN3, TEAD1, TEAD2, TEAD3, TEKT1, TFAP2C, TFPI, TFPI2, TGDS, TGFB1, TGFB1I1, TGFB2, TGFB3, TGIF1, TGIF2, THBS2, THSD1, TICRR, TIGD4, TIMELESS, TIMP1, TIMP3, TIMP4, TJP1, TJP2, TK1, TKTL1, TLCD1, TLN1, TLR1, TLR3, TM4SF1, TMA16, TMBIM1, TMEM100, TMEM107, TMEM132B, TMEM158, TMEM163, TMEM170A, TMEM221, TMEM231, TMEM243, TMEM47, TMEM51, TMEM54, TMEM63A, TMEM67, TMPRSS5, TMPRSS9, TMT1A, TMT1B, TMTC2, TMX1, TNC, TNFRSF10B, TNFRSF10D, TNFRSF11B, TNFRSF12A, TNFRSF13C, TNFRSF19, TNS1, TNS3, TONSL, TOP2A, TOX, TP53, TP53I13, TP53I3, TPI1, TPM2, TPP1, TPPP3, TPX2, TRAF3IP2, TRAF5, TRAM2, TRAPPC6A, TRIL, TRIM22, TRIM25, TRIM45, TRIM5, TRIM56, TRIM59, TRIM6, TRIM9, TRIP10, TRIP13, TRIP6, TROAP, TRPS1, TSPAN10, TSPAN12, TSPAN15, TSPAN19, TSPAN33, TSPAN6, TST, TTC12, TTC23, TTC38, TTC39B, TTC8, TTF2, TTK, TTPA, TTR, TTYH1, TTYH2, TUBB6, TWSG1, TYMS, UBE2C, UBL3, UBXN10, UBXN11, UCP2, UGT8, UHRF1, UNC119B, UNC93B1, USH1C, USP18, USP43, USP45, UTRN, VAMP5, VANGL1, VASN, VAT1L, VCAM1, VCL, VEGFA, VEPH1, VGLL3, VIM, VSIG10, VWA3A, VWA5A, VWA5B1, WASF2, WDHD1, WDR35, WDR38, WDR62, WDR76, WEE1, WFIKKN2, WHRN, WIPF1, WNT11, WNT16, WSCD1, WWC2, WWTR1, XRCC2, XRCC3, YAP1, YBX3, ZBBX, ZBTB42, ZBTB47, ZBTB7B, ZC3H12A, ZC3HAV1, ZCCHC24, ZDHHC1, ZDHHC12, ZDHHC22, ZEB1, ZFHX4, ZFP36, ZFP36L1, ZFP36L2, ZGRF1, ZHX3, ZIC2, ZIC5, ZMAT1, ZMAT3, ZNF367, ZNF521, ZNF730, ZNF732, ZNF90, ZNRF3, ZWINT
